Paper: PMC8857151
Source: Rummagene, which extracts columns of genes from supplementary tables. Genes are given as human symbols even where the study used another organism, and not in the table's order.

Column: 12098_2021_Article_3936.nxml--Gene_Transcript_ID
Genes (16): BTK, RORC, CYBA, STAT3, DOCK8, SH2D1A, HAX1, RASGRP1, IL2RG, ELANE, STAT1, IL12RB1, WAS, CYBB, LYST, NCF1
